Paper: PMC11782210
Gene lists read by software from the paper's tables and supplementary files (Rummagene). Names were converted to human gene symbols, whatever the organism studied; row order is not kept.

Column: fped-12-1487121.nxml-Table_4-Gene
Genes (7): GATA1, PKLR, HBB, CUBN, ANK1, GPI, SPTB
